Paper: PMC9574103
Source: Rummagene, which extracts columns of genes from supplementary tables. Genes are given as human symbols even where the study used another organism, and not in the table's order.

Column: DataSheet3.xlsx-Supplementary_table_8-Unnamed_7
Caption: Click here for additional data file
Genes (10): CYP11A1, CYP17A1, CYP1A1, CYP1B1, HSD11B1, HSD17B6, HSD17B8, HSD3B1, HSD3B2, UGT2B7

Column: DataSheet3.xlsx-Supplementary_table_9-Supplementary_Table_9_RT-qPCR_primer_information
Caption: Click here for additional data file
Genes (9): CYP11A1, CYP1A1, CYP1B1, CYP21A2, HSD11B1, HSD17B6, HSD17B8, HSD3B1, HSD3B2

Column: DataSheet1.xlsx-Supplementary_Table_6-Supplementary_Table_6_Correlation_analysis_results_between_mRNAs_module_eigengenes_and_phenotypic_traits
Caption: Click here for additional data file
Genes (172): ABCD1, ABCG2, ACBD4, ACTG1, ADAM12, ADAMTS3, AFF3, ALPK3, AMD1, ANGPT1, AQP1, ARHGEF4, ARNT2, ASAH1, ASTE1, B3GNT2, BAD, BIN2, BNIPL, C5, CALHM3, CD63, CDA, CEBPA, CEP72, CFB, CGB1, CLDN1, CLDN16, CLDN5, CLIC3, CLN3, CPQ, CST6, CXXC1, CYP11A1, CYSLTR1, DDR1, EBI3, EDEM2, EFHD1, EFS, EID3, EIF4H, ENG, ENTPD1, EPHX3, EPS8L2, ERC2, F5, FBN1, FGF13, FGF22, FKBP2, FKBP8, FLT1, FMNL1, GABRA4, GALE, GAP43, GAST, GLA, GLRX, GLUL, GPR155, GPR32, GPT2, GREM2, GRIK2, HACL2, HAMP, HILPDA, HK2, HMG20B, HTRA1, HTRA4, IDO1, IGF1, IGSF8, INHA, INO80B, JMJD8, KIF17, KLHL8, KLRD1, KRT15, KRT19, LEP, LGI3, LHB, LIMK1, LONRF2, LRRTM2, MAPK13, MGAT1, MIEN1, MORN3, MYO7B, NFKBIB, NNAT, NR1H2, NTF4, NTRK2, OBSCN, PAPPA2, PDLIM2, PFKL, PHYHIP, PIK3AP1, PISD, POSTN, PPIP5K2, PRKD3, PROCR, PRSS22, PRXL2A, PUSL1, QPCT, RAB25, RCAN1, RCOR2, RDH10, RHBDD2, RMDN3, RNF128, RPL9, SCARB1, SCN11A, SDF2L1, SEMA7A, SGCB, SH3PXD2A, SLC16A3, SLC19A3, SLC1A1, SLC26A6, SLC2A12, SLC31A2, SLCO2A1, SOX6, SPAG4, SPON2, SREBF1, SRPX2, SSNA1, SYBU, SYDE1, SYTL2, SYTL5, TECR, TGM1, TIPE1, TLCD1, TLCD5, TMEM141, TMEM151A, TMEM45A, TNFRSF12A, TPBG, TPI1, TREM1, TREML2, TRIM58, TRIP10, TSPAN12, TSPAN6, VDR, YPEL4, ZBTB20, ZC2HC1A, ZNF114, ZNF703

Column: DataSheet1.xlsx-Supplementary_Table_6-Unnamed_4
Caption: Click here for additional data file
Genes (81): AEBP1, AMIGO2, ANGPTL2, ANTXR1, APCDD1, APOD, ATXN1, CCDC80, CD81, CDH11, CFD, COL8A2, COPZ2, CPED1, CPM, CTHRC1, CYBRD1, CYTL1, DKK3, EFEMP2, ENPP1, ENPP2, F3, FAM110B, FBLN5, FGF2, FKBP7, FLRT3, FMOD, HSD17B6, IFITM2, KANK2, LAMA4, LGALS1, LHFPL6, LTBP2, LYPD6, MAN1A1, MATN2, MGP, MSC, NDN, OLAH, OLFML2B, PAMR1, PARM1, PCOLCE, PDPN, PIP5KL1, PLS3, PLXNA4, PMP22, PRCP, PROM1, PRRG2, PTGDS, PTGFR, RARRES2, RCN3, RECK, RNF150, RPP25, SDC2, SH2B3, SIMC1, SLIT3, SPRED1, SRPX, TGFBI, TMCO4, TMEM98, TPST1, TSHZ3, TSPAN4, TSPAN5, TSPAN7, VCAM1, VIM, VTN, WFDC1, ZFHX3

Column: DataSheet1.xlsx-Supplementary_Table_6-Unnamed_8
Caption: Click here for additional data file
Genes (229): ABCA6, ABCA8, ABCA9, ABHD8, ACAP3, AIF1, ALDH1A1, ALOX5AP, ANGPTL1, AOAH, AP1S2, ARHGAP20, ARHGAP9, ARHGDIB, ARHGEF6, ARRDC4, BDH2, BEST1, BICC1, BIN1, BMP4, BTK, BTN3A3, C19orf33, C1QA, C1QC, C2, C3AR1, C4BPB, C7, CCDC170, CCL13, CCL2, CD163, CD180, CD200R1, CD209, CD28, CD37, CD4, CD53, CD84, CD86, CDKL1, CELF2, CFI, CFL2, CLEC4A, CMKLR1, COMTD1, CORO1A, CRB3, CSF1, CSGALNACT2, CTSK, CX3CR1, CXCR2, CXCR4, CYBB, CYTH4, DCN, DDR2, DNAJB4, DOCK2, DPYD, EPO, EVI2A, F13A1, FAM20A, FCER1G, FCGRT, FERMT3, FGF10, FGL2, FHIP2B, FOLR2, FPR1, FPR2, FTL, FYB1, GAS6, GASK1B, GCA, GGN, GIMAP4, GIMAP7, GNA15, GNG2, GPR137B, GPR34, GYPC, HAVCR2, HCK, HCST, HLA-B, HNMT, HOXA11, HOXB5, HSD3B2, HVCN1, IGFLR1, IGSF6, IKZF1, IL12RB2, IL2RA, IRAG2, ITGAM, ITGB2, KCNE3, KCNJ5, KCNMA1, KCTD12, KLF12, KRT33B, LAIR1, LAPTM5, LCP2, LGI2, LPAR1, LRRC61, LRRC8C, LST1, LY86, LY96, LYVE1, MAF, MAP3K5, MAPRE2, MCTP1, ME1, MGAM, MNDA, MS4A4A, MS4A6A, MS4A7, MSR1, MYO1F, MYO5A, N4BP2L1, NAIP, NAV3, NCF2, NCKAP1L, NIBAN1, NLRC4, NLRP3, NNMT, NSUN5, ODC1, OTULINL, P2RY12, P2RY13, PAK6, PARVG, PAXX, PCED1B, PDGFRA, PIK3CG, PIK3IP1, PLA2G4A, PLCB2, PLD1, PLEK, PLEKHO1, PLTP, PNKP, PREPL, PRKACB, PRKCB, PRPS2, PRR5L, PTGER2, PTGS1, RAB32, RAB3IL1, RAC2, RAPGEF3, RASSF4, RBBP8NL, RGL1, RNASE1, RNASEL, S100A12, S100A8, SCN9A, SCUBE2, SELENOP, SGTB, SH3BGRL, SHPK, SIGLEC1, SLC15A2, SLC22A3, SLC46A3, SLC7A7, SLC9A9, SLCO2B1, SOAT1, SPATS2L, SPI1, SPP1, ST6GAL1, STAB1, STK39, STX2, SUGP1, SYK, SYNE4, TASL, TBXAS1, TFEC, TIMP4, TIPE2, TLR4, TLR6, TLR7, TLR8, TM6SF1, TMEM176A, TMSB4X, TNFRSF11A, TNFSF8, TRAF2, TYROBP, VAV1, VNN1, VSIG4, WAS, ZMAT3
